Gene lists read by software from the paper's tables and supplementary files (Rummagene). Names were converted to human gene symbols, whatever the organism studied; row order is not kept.

Genes (11): ANAPC1, ASPRV1, HCN4, IL40, IREB2, KRT9, NYX, PRKDC, RANBP3, TRIM44, ZNF260
Column: pgen.1006651.s002.xlsx-Sheet1-Unnamed_9
Caption: the reference assembly, in highly repetitive sequences, or in regions with low read coverage (**S1 Table**)  Private protein-changing variants in the affected dog.(XLSX)  Click here for additional data file

Paper: PMC5352138
